Source: Rummagene, which extracts columns of genes from supplementary tables. Genes are given as human symbols even where the study used another organism, and not in the table's order.

Genes (28): AKT1, BAK1, BAX, BCL2, BCL2L1, BCL2L11, CAPN8, CHUK, CTNNB1, EGFR, ELAVL1, FGFR3, FOXO1, GRB2, HIF1A, IRS1, MAP2K1, MAP2K4, MCL1, NFKB1, PIK3C2A, PIK3R1, PLCG1, PRKCE, PTPN11, SHC1, TLR9, VEGFA
Column: oncotarget-09-12562.nxml--Target_genes
Caption: HDAC8, HDAC9, HDAC10 and HDAC11 molecules. The analysis revealed miRNAs targeting these enzymes (Table 9A–**9B**)  miRNAs targeting HDACsHDAC1HDAC2HDAC3HDAC4HDAC5HDAC6HDAC7HDAC8HDAC10HDAC11

Genes (5): DNMT1, DNMT3A, DNMT3B, DNMT3L, TRDMT1
Column: oncotarget-09-12562.nxml--DNMTs
Caption: HDAC8, HDAC9, HDAC10 and HDAC11 molecules. The analysis revealed miRNAs targeting these enzymes (Table 9A–**9B**)  miRNAs targeting HDACsHDAC1HDAC2HDAC3HDAC4HDAC5HDAC6HDAC7HDAC8HDAC10HDAC11

Genes (10): HDAC1, HDAC10, HDAC11, HDAC2, HDAC3, HDAC4, HDAC5, HDAC6, HDAC7, HDAC8
Column: oncotarget-09-12562.nxml--HDACs
Caption: HDAC8, HDAC9, HDAC10 and HDAC11 molecules. The analysis revealed miRNAs targeting these enzymes (Table 9A–**9B**)  miRNAs targeting HDACsHDAC1HDAC2HDAC3HDAC4HDAC5HDAC6HDAC7HDAC8HDAC10HDAC11

Paper: PMC5849155
